Paper: PMC10288241
Gene lists read by software from the paper's tables and supplementary files (Rummagene). Names were converted to human gene symbols, whatever the organism studied; row order is not kept.

Column: ADVS-10-2300350-s001.xlsx-Tmegene1-Symbol
Caption: Supplemental Table 6  Click here for additional data file
Genes (142): ABCB4, ADARB1, ADIRF, ALDH1B1, ALPL, ANOS1, APOE, BACH2, BCAM, BCL11A, BCL11B, BCL2, BLK, BLNK, BST1, CCL13, CCL17, CCL22, CCR9, CD163, CD19, CD2, CD209, CD24, CD28, CD3D, CD3E, CD3G, CD6, CD68, CD72, CD84, CD93, CD96, CDC5L, CEACAM3, CLDN4, COCH, COX4I2, COXFA4L2, CR2, CRIP1, CRISPLD2, CSF3R, CXCR2, CYBB, CYP4F3, DSTN, DTNB, DYSF, EPCAM, FABP4, FCAR, FCGR3B, FCRL2, FDX1, FGF18, FN1, FPR1, FPR2, FRZB, FUT5, FZR1, G0S2, GLDC, GNG7, GPC4, HLA-DOB, HPSE, HSD11B1, IGFBP5, IGL, ISYNA1, ITM2A, KCNJ15, KRT19, KRT7, LCK, LDB3, LILRB2, MAP3K7CL, MAPRE3, MARCO, MCM3AP, ME1, MEF2C, MFGE8, MGAM, MICAL3, MME, MRC2, MS4A1, MSR1, MT1M, MYH11, MYL9, NCALD, NCR1, NET1, NPR1, OSBPL10, PCSK7, PDLIM4, PHLDA2, PLN, PNOC, PPFIBP2, PRKCQ, PRX, PSMD4, PTP4A3, QRSL1, RCAN2, RERGL, RGS5, S100A12, SCG5, SCN3A, SH2D1A, SIGLEC5, SKAP1, SLC15A2, SLC22A4, SLC25A37, SLC30A5, SNCG, SOX9, SPARCL1, SPIB, TBXA2R, TCL1A, TCTN2, TECPR2, TINAGL1, TNFRSF10C, TNFRSF17, TRA, TRAT1, XCL1, ZNF205, ZNF528, ZNF747
